Source: Rummagene, which extracts columns of genes from supplementary tables. Genes are given as human symbols even where the study used another organism, and not in the table's order.

Genes (26): TFAM, LRPPRC, MDH2, HSPD1, PHB2, GLUD1, TUFM, TARS2, SDHA, GAPDH, LARS2, HADHB, TRAP1, ATP5PO, DAPK2, KGD4, ERAL1, VIM, ACTB, CPS1, MRPS31, HSPA9, MTIF2, MRPS22, ALDH18A1, SHMT2
Column: gkq305.nxml--Gene_symbol
Caption: The other cross-linked proteins which were found by LC-MS/MS analysis are listed in **Table 1**  List of proteins identified in complex with ERAL1HSPA9LARS2TARS2CPS1LRPPRCTFAMSHMT2TUFMHSPD1PHB2MDH2ALDH18A1TRAP1SDHAVIMGLUD1HADHBERAL1ACTBMRPS22GAPDHATP5ODAPK2MRPS31MTIF2MRPS36

Paper: PMC2938226
